Paper: PMC5007419
Gene lists read by software from the paper's tables and supplementary files (Rummagene). Names were converted to human gene symbols, whatever the organism studied; row order is not kept.

Column: mmc3.xlsx-Feuil1-Unnamed_1
Caption: Supplementary material
Genes (121): ACSBG2, ACTG2, AK7, ATP5F1A, ATP5F1B, ATP5F1C, ATP5PB, ATP5PD, ATP5PO, ATP6V1C1, CAMK4, CCT2, CCT4, CCT5, CCT7, CDC42BPA, CEP295, CFAP58, CKB, CKMT2, COX4I1, COX5A, COX6C, COX7A2L, COX8A, COXFA4, CYC1, DLAT, DNAH1, DNAH10, DNAH12, DNAH17, DNAH3, DNAH7, DNAH8, DNAI2, DNAL1, DNALI1, DRC3, DYNLRB1, DYNLRB2, EFCAB3, EFCAB5, EFHB, EFHC1, EFHC2, FH, FIGNL2, GAPDH, GLYR1, GPD1, HKDC1, HSP90AA1, HSPA14, HSPA8, HSPA9, HSPE1, IDH3A, KIF21B, LDHB, MDH1, MDH2, MINDY3, MT-CO2, MYCBPAP, NDUFB10, NDUFS8, NDUFV1, NIPSNAP1, ODF1, ODF2, OGDH, OR10A7, PAK6, PDHA1, PDHB, PFKP, PGK1, PKM, PLXNC1, PRKCB, PSMA6, PSMB5, PSMD13, PSMD9, SERINC3, SLAMF8, SLC25A26, SLC25A5, SLC25A6, SPAG16, SPAG17, SPAG6, SPATA18, TCP1, TEKT1, TEKT2, TEKT3, TEKT4, TEKT5, TEX2, TOP1MT, TSGA10, TSNAXIP1, TSSK6, TUBA1C, TUBA3E, TUBA4A, TUBA8, TUBAL3, TUBB2B, TUBB3, UBA6, ULK2, UQCR10, UQCRC1, UQCRC2, UQCRFS1, UQCRQ, VDAC1, VDAC2
